Paper: PMC9685672 (part 4 of 4)
Source: Rummagene, which extracts columns of genes from supplementary tables. Genes are given as human symbols even where the study used another organism, and not in the table's order.

Column: Table_6.XLSX-brown-module-gene-genes
Caption: correlation coefficient were merged to obtain 10 modules finally (Figure 3B). As shown in **Supplementary Table 6**  Click here for additional data file
Genes (1340): DUSP9, ALPK3, CBX2, CELF5, CFAP73, HNF4A, FEV, PTF1A, IRX2, OLIG2, HAGHL, SOX9, MAMDC4, KCNF1, CHP2, AQP5, NPAS4, CITED1, NALF2, FAM167B, R3HDML, CALY, SCARF2, SLC32A1, SLC6A19, PANX2, XIRP1, BPIFB1, METRN, TMEM121, PCSK1N, PADI3, PLCD3, C5orf52, PPP1R1B, LCE1A, ADGRB1, PCDHA12, CNBD2, HSD11B1L, CYP26C1, BARHL2, SIM2, HOXD13, C8orf74, IZUMO4, BHLHE22, CLDN3, CXCL14, SLC52A2, AKR7A3, RHOV, CFAP74, APOE, SWSAP1, CPLX3, UCN, AIRE, GGT5, KCNB1, IL9, CABP2, BOD1L2, HES7, PKP1, COL23A1, LHX3, HSPB6, CHGA, RAD23B, WIPF3, BCL7C, LYSET, NOXO1, INSM1, MAGEC3, AGXT, C1orf35, KCNA1, CDH16, FTCD, RAC3, EFNA2, DNAH2, ISOC2, MUC12, SLC25A41, ETV3L, TAS1R2, VAX1, TBR1, ZBTB34, SEC14L5, KIF1A, AXL, SOX10, GUCY2D, FAM3D, PUF60, GJA3, CTAG2, CHST12, ADAMTS7, TCEAL3, TRIM65, HSPB7, LDB3, DKK3, KLF14, DRD4, RNASE10, SH2D5, MRPL36, HYI, FJX1, SPRED3, RPL3L, GPR39, CEP170B, TNFRSF4, DNMT3L, SEC14L4, CCDC182, CSPG5, PUSL1, ITIH3, PRDM6, SHROOM2, RADIL, NPTX1, TMEM190, SLC30A10, BHLHE23, COL26A1, PHLDB1, COL27A1, ARHGAP39, DES, TNNC2, WNT6, APLN, OLIG3, CRYGN, EGFL7, HAPLN4, TBX3, SLC6A9, USH1G, HIC1, CCDC185, KCNA7, NMRK2, LMNB2, NOVA2, LRRN4, SULT2B1, NOS1AP, S100A1, PRR15, SALL4, PCDHA6, PGBDF, KMT5C, KCNV1, PCDHA11, COL4A1, RHBDF1, RAB13, OGDHL, LPIN3, PSD, MRPS26, EBF3, SLC25A29, MYADML2, CRYBA4, SH2D4B, TMEM215, KCNG3, BMP8A, KIF26B, GCAT, CCL17, ARTN, APCDD1L, CFAP157, FAM181A, MTNR1B, ANGPT4, FLG, PTPRU, COL11A2, C9, GSX1, RASGEF1C, TCF15, PCDH7, PFN3, TWIST1, CAMK2N2, POM121L12, GPRIN1, ZNF214, DMRTB1, LHFPL4, TIPE3, RGMA, GALR2, CDK5R2, ANKRD24, GCM2, NKD1, FER1L5, SRPK3, PNMA6A, PAX4, CHDH, NKX6-3, TM6SF2, HPN, DEFB132, WFIKKN1, MAPK15, GRIP2, DPYS, SYNGR1, COL1A1, HS6ST3, C1orf167, GLTPD2, FAM184B, EGLN1, DUSP23, FCN2, CHRDL1, ZCCHC13, CREB3L1, CHST3, CDR2L, COL20A1, PCDHA8, LZTS3, GSC2, STMN4, NPC1L1, TRIM15, JPH3, WFDC12, OLFML2A, HEYL, ANKRD33, LYPD5, VANGL2, ANO7, FSCN1, FERD3L, C16orf86, SMTNL2, OXLD1, HCN4, GRIK3, SOWAHA, WTIP, LRRC52, PEX16, CELA3A, FZD7, NTHL1, LY6H, TP73, GRP, TLCD2, GPR137, TTLL6, KRT6A, ASIC3, COL11A1, KRTAP10-1, MKX, CYP17A1, TRIM50, OR52A5, DUOXA1, HBM, BBC3, COL5A2, SCRT1, ADAMTSL2, SIRT3, EDN3, CCM2L, ATOH1, SCN4A, SLC12A5, RELN, SAMD11, PNPLA5, SYNGR4, VWA2, ANGPTL4, DBNDD1, RDH13, PLA2R1, CCDC87, COL25A1, TRIM54, ADAMTS13, HEXIM2, LOXL1, DAND5, FXYD4, GRM4, SCX, FNDC1, FUOM, NKX2-2, IL27, F10, CBLC, SEMA3G, NEUROD2, PCDHA5, FITM1, S1PR2, ZNF697, SLC22A7, NKX6-1, FBXO2, MELTF, SIX5, HMCN2, ATP4A, SLC5A9, TCF24, NEUROG3, SEC14L3, MCHR2, TBX10, GGN, SLC45A1, PPFIA3, SFRP5, DLK1, TMEM125, CCDC8, IRX1, HBQ1, RASD2, DPP6, GUCA2A, HRAS, GJD4, TEX13B, NHERF2, NXT1, TAGLN3, EPS8L1, ADRA2B, APLP1, LHX5, NTM, DGCR6L, PRR36, KISS1, GJB1, MYOZ3, SSC5D, ADRB1, HNF1B, POU3F1, CATSPERH, MAFA, KRT79, PNMA2, PCSK4, NKX2-4, COX6A2, CD70, DUSP8, DUSP15, UCMA, PDPN, FAM110C, PITPNM3, MCAM, HSD17B14, TPBG, FGF19, LKAAEAR1, IGFBP4, UFSP1, GARIN1B, SACK1F, BCAR1, COL4A2, ACTL9, GNG8, ASS1, PEX11G, PLEKHN1, RAMP2, PTGER1, HSD3B7, GALNT13, MIOX, FNDC4, SYP, AVP, OMP, ONECUT1, LHX6, KLK14, ZSCAN10, HIPK4, CHST6, BIRC7, ZAN, ALDH3B2, SH2D7, LRRC4B, JAKMIP3, GDF15, SALL3, BRICD5, ZNF696, MRPL41, LY6D, DAB2IP, POU3F4, FBLIM1, OLIG1, TPGS1, NKAIN4, NYAP1, SFRP1, ASPG, ALDH1L1, MACROD1, PCDHA1, SYDE1, DDX53, NOS1, ADRA1A, COL22A1, DNMT3B, KLF1, MESP1, PCDHA7, EFS, SLC13A5, PGPEP1L, AMZ1, CYTL1, ATAD3A, CLSTN2, MYL7, PRB3, FRMD1, TRIM31, PLEKHA6, TEAD4, FOXE1, LIMS2, ASB18, CLDN19, MYOM3, GJC3, NHERF4, KCNJ9, MAPK11, DRC1, TRPT1, NXPH3, SLC23A1, VSX2, BARX1, PKP3, OTX1, ALDOB, OXT, ARHGAP40, TMEM139, ADCY8, PRIMA1, CRIP1, COL6A1, HES4, CNFN, HES3, ENTPD8, MLXIPL, FOXG1, LAMA3, GAS1, ADIG, PTH2, CIMIP1, KIF12, P2RX2, FAM174B, KIF2B, PRDM13, FAM151A, BMP2, NGB, TERT, CLIP3, TFF1, PRR22, ADCY1, PKNOX2, GCK, PRX, SLITRK3, NAT14, TSSC4, AK4, CLDN5, MAGEF1, LHX1, UTF1, F12, GPIHBP1, NFASC, C2CD4C, VAT1L, FOXF2, NKX6-2, OR6C3, NDNF, GLIS1, SHE, TMEM89, CELF4, MXRA8, KCNK15, CCDC107, C1QL3, OTP, ADAM11, DUOXA2, PPL, PPY, MAPK8IP2, MMD2, BMP7, PRRX2, DPF1, XKR4, RCOR2, TIMM44, PDXP, RSPO4, JPH2, ZNF90, ZDHHC22, EEF1A2, PRR23C, GPR179, GPR6, NECAB3, IQSEC3, APOA1, AOC3, C19orf25, ADAD2, ZNF628, RASL10B, RSPH6A, RIMS4, FBXL2, NR5A1, TBX2, HRH3, KLHL35, POU3F2, NEU4, CACNA1B, FZD10, FLRT1, CYGB, CYP4Z1, NOTCH3, TSGA10IP, IGFBPL1, HMX2, DMRTC2, UTS2R, CREB3L3, SCT, LCE1F, PNCK, NPAP1, HSPBP1, SMYD1, TGM6, LMO1, ZFTRAF1, C1orf122, RIPPLY3, CACNA1H, GAL3ST3, FBXO17, ASTN2, PAX3, SHOX, TMEM158, MEX3B, ADCYAP1R1, KIAA2013, TMEM72, SPMAP2, NOTUM, CYP2W1, TLDC2, TRIML2, CRB3, RABEP2, CTU1, ITIH6, LBX1, SHD, PLXNB3, ANXA9, ACR, RAB17, COL5A3, TNFRSF8, PIM3, HAS1, NRXN2, TMEM198, CALML5, MAP6, PDIA2, SLC6A8, ALDH3A1, COL5A1, PLG, PALM3, RAMP1, GREM1, STUM, LRRC14B, HES2, KCNJ10, FAM53A, COBL, CHST1, RTN4RL2, ASPDH, ZNF469, COL9A2, LEP, NT5C1A, KLRG2, ARX, WNT3A, ZBTB12, ZNF784, POU4F2, UCN3, FGF3, GMPPB, GJC2, MDK, GDF6, GDF2, ZNF541, SHISA7, ISX, WFDC2, ABLIM2, RND2, TMEM184A, KIAA1614, LRRC3B, FAM47C, CCDC157, ESPN, CDHR5, FXYD1, KRTAP10-12, BHMT2, MNX1, SAMD1, UCHL1, SPTBN2, TONSL, TSPAN10, RAX2, LDLRAD2, CLEC4G, LTBP2, ARHGEF4, SPATC1, ZBTB46, MESP2, GEM, PRSS21, HTRA3, ATP6V1B1, CTU2, RHBDD3, CRB2, NPPC, SMCP, RIIAD1, AZGP1, SCGB3A1, KLC3, HHATL, TACC2, CCNO, IGLL1, BAIAP2L2, SAMD5, UNC5A, CFAP46, COLEC11, CHRDL2, TNNI2, MMP15, HIF3A, PRSS8, LRRN4CL, CELA2A, RAI2, TRNP1, SOX8, MAPK12, CASKIN2, SP5, NXPH1, TUBB6, LINGO3, CCDC24, SPDYC, FGF16, COMTD1, RHBDL1, CACNA1A, CYS1, TMEM200B, CIB4, MRPL12, RHCG, MFSD6L, SLC8A2, BCL6B, C22orf23, TMEM151A, TMEM52B, ARHGEF17, GRM5, IL20RA, GDF7, SUN5, MPPED1, CCDC166, B4GALNT4, ZCCHC3, HS3ST4, CDH3, CRYBB3, CHRNA9, RTP5, PALD1, RASL10A, SYT4, HS3ST3A1, FOXF1, CASKIN1, KANK2, LRAT, KLHL40, SYT3, LHX9, PERM1, FLG2, TLL1, CNTN6, TTBK1, FOSL1, KCNG1, HCN1, C6orf132, KRT17, CILP2, FIBCD1, GADD45GIP1, NAT16, KRT38, C2CD4B, PCDHA3, MDFI, ACADL, GAL3ST1, MORC4, IGFALS, CNTFR, SRMS, ZIC2, C1orf53, PLA2G2D, ASPNAT, CHRM1, LRP3, P2RX6, MYL11, SPDEF, NXPH4, GABRB3, SYN1, LCE3C, SFTPB, EMID1, HOXC12, GJB5, ESRRA, NAGS, RRAD, TH, GPC1, OR51E2, FAM90A1, PARD3B, SOD3, NPDC1, BARX2, SMO, ACHE, PGF, HES5, FOXC2, GLRX5, BTNL9, CABP1, DDC, APOA5, TRIAP1, FAM107A, MYF5, SACK1H, RARRES2, FKBPL, EPN3, CSRP2, GFRA4, KY, AJUBA, HHIPL2, PRSS36, HOXC8, KCNS2, P4HA2, SCARA3, SHISA6, JOSD2, PPP1R14C, CCDC177, PCDHB16, MUC2, TRPM5, CEACAM3, GREB1, UBE2M, SPEF1, RAX, KCNK3, TPSD1, SHANK3, MRAP, PTCHD1, CSH2, NGFR, CD164L2, RAB3B, CCDC85B, UNCX, VASN, COL2A1, RBFOX3, KCNJ8, FAM180A, ZNF517, ITGBL1, SRRM3, IRX3, FBN3, SPRN, NECAB2, GCHFR, CST2, FZD8, PCDH8, TTC9B, KCNG2, TEKT4, CHRNB4, GPR27, GJC1, EMILIN1, FGFR3, KRT4, MYRIP, DZIP1, COL9A3, BAD, FOXA3, LMX1B, PROP1, NFATC4, CLDN23, KRT18, CALN1, REM1, ONECUT2, CELA3B, RPRML, CADM4, NHLRC4, NTN5, GBX2, IL17REL, SOX12, SHISA2, LRRC20, KRABD3, KIFC3, HES6, TENM4, BHLHA9, CGN, NES, ATP1A2, NUDT8, NKPD1, SMIM24, ARHGDIG, SLC22A6, STKLD1, CST11, CPNE7, DPM3, ENKD1, RASSF7, FGF18, FEZF1, ARHGAP23, MYH13, ZNF205, GRTP1, TNFRSF12A, IHH, WNT11, INSM2, CROCC, HSD17B1, FCRLB, NKX3-2, MSX1, RNF113B, LMAN1L, CYSRT1, CGNL1, OTOP3, ENPP7, ZIC5, SLC25A47, NKX2-3, DLEU7, INTS5, C8orf58, INHA, FOXN4, DLX2, NR2F6, FAT3, SPPL2C, PLPPR3, CCDC13, SLC10A4, TRMT61A, GCGR, PIWIL1, HS3ST2, ELFN1, KCNE5, LRRN2, LCE3B, CRACR2B, CREG2, ALOXE3, CA3, SOCS7, NPW, CADM3, SBK2, GJA4, IGFL4, SFN, LMX1A, CHADL, TIMP3, ROR2, HSPA12B, ESPNL, ADGRA1, DNAI1, VPREB1, CHST8, CPLX1, CIMAP1D, ARC, TSSK1B, RD3, KCNG4, PRSS33, RASSF10, ADGRL3, MYO15A, EPB41L1, CRYBB1, CYP8B1, SNAP25, WNT5A, KCNJ4, AZU1, YBX2, COL18A1, CHLSN, MGAT5B, PSCA, MS4A13, SPIRE2, GPR37L1, PPP3R2, AIPL1, HOXB13, OTOP2, PROSER2, ISL1, RHBG, HTRA1, ACTA1, SNCG, N4BP3, CEP290, MAD1L1, ANGPTL6, FRMD5, FLYWCH2, ZNF837, CAND2, LRRTM1, ATCAY, PDLIM4, F2, ICAM5, TMEM59L, TMEM37, FOXJ1, EGR4, INSL3, PLIN4, FOXC1, TNFRSF18, FATE1, OPLAH, CCDC61, SHBG, CYP11B1, FBXL7, ART5, TRADD, KRTAP9-3, POU3F3, PRSS57, EPHA10, MEGF11, RHPN1, CLPSL2, DACT3, ANKRD33B, ZNRF4, OPN4, ADRA1D, AMDHD2, GUCA2B, IGFBP1, ADAMTS14, HGFAC, IL17C, AGRN, B3GNT6, SPATC1L, AMER2, DRGX, SEMA6C, SIX2, TFAP2E, C11orf16, LRRC26, THAP8, CCDC33, MMEL1, LENG9, PLPPR5, PRSS22, C11orf86, RHO, FIBIN, TINAGL1, RNF112, SH3GL2, PDZD7, MPST, SCP2D1, KLHL34, B4GALNT1, MICALL2, HSPB9, CRYBA2, TUSC1, NUDT18, FDXR, IFNL3, ADAT3, GPR143, QPRT, HGH1, CCKBR, PDYN, CSF3, C1QTNF8, LCN1, CHRNA4, COL16A1, FOXD3, VWCE, KCNH6, APC2, CIB3, VSX1, OBP2B, KPRP, KCTD8, RS1, PTX4, PKN3, ZFR2, CCR10, RSPO3, FLNC, SPNS2, FOXD2, SLCO2B1, CHD5, C1QL1, SLC39A4, SPACA7, FOXA2, C1QTNF4, COL13A1, SOX11, CSDC2, SOHLH1, DNAAF3, GRID1, TSR3, PAX1, MLNR, GRIN2D, DNASE1L2, TMPRSS6, HDGFL1, FOXD1, LRFN4, ULBP1, KCND2, CSHL1, CATIP, VWA1, SUSD5, MRGPRD, C9orf50, TRIL, PAGE3, SYNGR3, DENND6B, EID2, TP53I13, TRIM47, WNT10A, DUSP26, FOXL2, COX4I2, TNFSF9, FOXI2, FABP6, LRRC55, FAM43B, IL36RN, LCE1D, SDC1, SLC26A9, SIX6, HYAL1, ZNF446, KCNA4, SEMA3E, COL8A2, WSCD1, CRMP1, BGN, PODXL2, PRR35, SPSB4, BPIFB6, CCDC154, TAC1, KLHL30, TEKTIP1, NANOS2, SEMA5B, OR7D4, HOXA13, FOXE3, PHLDA3, SCN3B, DDN, PHLDA2, RBMXL2, COL12A1, LRRC75B, KCNH3, PLEKHH3, APOC3, FZD9, KCP, VWA5B1, PCK1, ZNF579, HOXD9, GALP, SLC2A4, ABCG5, GPR62, LIME1, ASB16, HEY1, LRRC32, DOHH, RNF215, EXOSC6, PDX1, SLC17A7, APOA4, LZTS1, HMX3, GRIN3B, ATP6V0D2, LCE1C, WDR86, DLGAP1, SOX18, SSTR2, KPLCE, PPP1R3D, SOX17, NR2F1, RASD1, CAMSAP3, RNF222, DIRAS2, IL11, PCDHA2, FBXW9, C3orf70, WT1, GH1, ZSCAN1, CDH4, CA7, PRR18, EMX1, PRELID3A, PLEKHA4, ZDHHC19, TIGD5, FAAP20, LYZL4, AMN, RAB7B, ZNF747, UNC80, IFNL2, ADRA2C, NOXA1, SRRM4, KRTAP6-1, GJD3, NPB, SSTR3, LRRC56, BICDL2, CCDC42, CDX1, NPM2, CDX2, PNMT, ZNF324B, EVA1B, OVOL2, ANKRD2, WNT9B, MRGPRF, MIEF2, SYNDIG1, C16orf82, LRP2, ZNF787, PROX1, FGF6, ZNF444, FAM222A, C14orf180, LRRC74B, ADAMTS8, TCHH, C11orf87, PAX7, CRTAC1, CLDN9, AQP2, GATA4, KBTBD13, SLC2A14, UROC1

Column: Table_6.XLSX-green-module-gene-genes
Caption: correlation coefficient were merged to obtain 10 modules finally (Figure 3B). As shown in **Supplementary Table 6**  Click here for additional data file
Genes (337): ADPRH, SLC22A15, MAP3K8, S100Z, PCTP, NLRP12, SERPINB10, NUMB, EXT1, FCAR, SIL1, CCR2, ALPK1, SRA1, SMAD1, QPCT, PLSCR1, B4GALT5, SAP30, LTA4H, GOLIM4, ANO10, MGST1, ACSL1, CD163L1, VCAN, CYBRD1, DOCK4, SOCS6, KIAA1958, SNX30, SERPINB1, DHRS7B, HNMT, PDSS1, ARHGAP24, FBN2, OSBPL11, LOXHD1, ATP6V0A1, NMNAT1, CTSB, ANO5, ACOX1, ECHDC3, FAM124B, ADAM9, NHS, MICU1, SLC31A2, PLBD1, SORT1, ARRDC4, NAGK, MAP10, C3AR1, CDC42EP3, CTNNA1, PDIA5, MGST2, RAB31, SH3PXD2B, RTN3, MNDA, ELOVL3, CORO1C, IFNGR2, RBP7, CASP9, CMTM4, MRC1, KIF13A, LRRC59, YIPF1, CEBPD, MPZL1, WDFY3, VWA5A, TAF12, MOSPD2, PAK1, C1orf162, DMXL2, TDRD9, XRCC4, CPVL, TST, CPEB4, RASSF2, TLR2, DOCK5, HFE, CD36, CACNA2D3, HEXB, ST6GALNAC3, SMPDL3A, SIRPD, PPM1D, FAH, NKAPL, MCEMP1, OXGR1, FPR2, ZNF106, DSE, CTSH, BLVRA, TBL2, COMMD9, CR1L, NUDT16, PTTG1IP, CCR1, SLC1A3, AMPH, MXD1, LY96, MLKL, UBTD2, TALDO1, SRXN1, HAL, HOMER3, SLC9D1, RAC1, VNN2, CD163, HAUS4, S100A12, NANS, CYBB, ZSWIM6, CRHBP, NEU3, RIN2, JAG1, FAM114A1, TNFSF13B, CD1D, ATG7, MTHFD2, RTN4, PLAUR, NEK4, CREB5, SLC26A8, ITSN1, TGFBI, RCBTB2, RNASE2, IL1R1, FUCA1, STK3, IMPA2, PRRG4, KCNJ2, MYO10, RAB20, MSRB1, TBC1D14, KL, IGSF6, PSAP, GIMAP8, MITF, APLP2, WLS, SYK, AGO4, FAM13A, DRAM1, TBXAS1, LIN7A, EPB41L3, MS4A4A, PLA2G4A, RRAGD, FGD4, PGD, SIRAL1, CR1, EVI2A, FBP1, PITPNA, MS4A6A, IFI30, UPP1, TMEM167A, GLT1D1, BCAT1, CTSL, SLC22A16, KCNJ15, CLMN, CTTNBP2, ICA1, BACH1, TMTC2, LILRA5, SETD7, CLEC4E, GGCX, AGFG1, ATP6V0D1, GCA, ATP6V1A, ADM, PLXNC1, SEC14L1, ATPAF2, OAS1, CINP, IL18, KCTD3, YPEL2, DAPP1, ALDH2, IDH1, CSTA, SLC8A1, DGAT2, ABCA1, EDNRB, LAT2, SLC22A4, CES1, SPA17, CALML4, DTX2, FAM151B, HGF, CCNB2, HK1, THBS1, LMNB1, NPL, CD63, BMP2K, LHFPL2, STEAP4, GNS, GLA, NLRC4, CYP1B1, PYGL, LY86, MERTK, CRYBG3, TK2, CCDC149, NCEH1, SLITRK4, NCF2, AHR, FBXO9, ETS2, ARL11, NEDD4L, DSC2, GLB1, CPM, RENBP, CD33, CYSTM1, BLVRB, TLR8, GLTP, NAAA, KCNMB4, B3GNT5, F2RL1, CLEC4A, DUSP6, CD14, RNASE1, NAIP, TLR4, TMEM144, CAPNS2, MPP1, SIPA1L2, VSIG4, ZDHHC7, TLR5, NSFL1C, SBF2, F5, TNFAIP6, PLD1, SEMA3C, ST3GAL6, IL1R2, BST1, SLC7A7, MEGF9, PARL, GLUL, CYFIP1, RHOU, COPA, CD86, FZD5, ACVR1B, RNASE6, RNF135, PDK4, TSHZ3, SERPINB2, DDIAS, GDE1, SLC30A1, NR6A1, FPR1, GLCE, EMILIN2, FCGR2A, SLFN11, KCNE3, CRISPLD2, PLXDC2, GPAT3, FLVCR2, TBC1D30, TRPS1, NRG1, PXK, PTPRE, ANXA2, AQP9, HMGB2, CLIC4, CLTCL1, ASPH, CREG1, TLR6, GNAQ

Column: Table_6.XLSX-grey-module-gene-genes
Caption: correlation coefficient were merged to obtain 10 modules finally (Figure 3B). As shown in **Supplementary Table 6**  Click here for additional data file
Genes (659): TCAF1, LRRC74A, KLF7, ALPP, CCL26, GPR156, BIK, ZC2HC1C, CPA2, CST8, OR10H1, B3GALT1, ADAMTS18, TRPM8, GPR34, HAO2, PDPK1, NTRK3, HRG, CENPP, PTPRR, TGM4, ERVMER34-1, C11orf42, CTXN3, EFNA1, DPP10, GADD45G, PLD4, CETN1, MET, PROK2, CDH19, SPDYE4, VWF, EPHX4, CRELD2, MAGEB3, KNG1, MAS1, RANBP3L, NYNRIN, PRADC1, PRG3, FAM217B, PRSS35, TRIML1, OR8J3, BIRC5, MYBPHL, BPIFB4, CYTH3, L1CAM, IL22RA1, SIGLEC8, ZAR1L, SERPINA7, GPD1, FHOD3, IL37, E2F8, TMEM266, FMR1NB, NHLRC1, TMEM231, PLPP3, ACE2, FOXP2, PHKG1, HYDIN, IQCF1, ACVR1, DIRAS3, UGT3A1, SLC16A9, RPS28, KLK4, FAM47A, BMAL2, NDN, TMEM100, FFAR3, ARMC10, ALDH1A3, HECW2, TAP2, PARD6G, MATN1, FBXL22, BTC, DSG4, MAGEC1, PRM2, DDX19B, GNG12, EHF, E2F7, IL22RA2, PRRG3, FRMD4A, SLC36A2, UCP1, CDH8, SNX7, SAA1, ERC1, ACTRT3, RDH16, CACNA1C, CCL24, FAM170A, OLFM3, SLC5A7, ABCA8, CNGA4, TDRD10, CAGE1, KRI1, SAA2, ANO4, QRICH2, DNAH5, ID4, XPC, PTN, LAMC1, IFI27, EYA1, C5orf47, UBD, DRC4, APOBEC3H, NQO2, CC2D2B, SCUBE2, GAPDHS, SOAT2, UBE2J1, GLRB, CTSG, FREM3, ALOX12B, UNC13B, DAW1, HS6ST2, MMP10, TGFA, MMP9, KCNJ3, FOXB1, RUNX1T1, KRT82, SULT1E1, CXCL3, NRN1, AKNAD1, AARD, CSPG4, ARSF, FDCSP, MYO5B, CHCHD4, KLHL10, CCR3, RAP1GAP, HSPB1, UVSSA, NBR1, ZNF454, PRDX2, KLHL38, HOXB6, SSMEM1, SCRN1, TSC22D1, CYLC1, SEMG1, OR6C6, OR5M8, DHRS9, VGLL2, DYDC2, HPSE2, OR9H1, UBE2U, RNF152, CNPY1, UGT2B7, RP1, OR8B4, RFPL1, HOXA5, SOBP, SDR9C7, PRR32, FKBP6, IL3, ATP6V1C2, NUDT15, LIPG, DR1, JOSD1, CFAP184, KCTD1, CPLX4, IL36G, SPTA1, BBOX1, CC2D2A, OR6C2, SPMIP9, CORO2B, OR4K13, TGIF1, LYZL6, MAGEL2, OAZ3, OR5M3, CCDC190, PCDHB4, DEFB127, PADI1, ZC3H11D, MYF6, SMCO2, LDLRAD1, UPP2, MRGPRX3, HEPACAM, UBC, PLEKHM3, EBF2, TCL1B, KRT23, OR8D2, KRT15, TMPRSS7, FAM117B, CENPO, SLC6A13, ANO1, IGLON5, UPK1B, PLA1A, CLEC2A, OR10R2, DPYSL5, PLD5, PARP12, KLHDC8A, KHDRBS3, HOXA11, IZUMO1, SPATA18, SPANXN3, ARHGEF38, TRIM51, ENOX1, KLHL41, IRF1, EDDM3A, CYP4F22, PRPF31, KCNS1, MPDZ, SUN3, RHOXF1, PPFIA4, TTC23, RTBDN, GFOD2, COPZ2, COL6A5, LY6G6C, MRPL54, SCN9A, COX7A1, TNFRSF11B, MAGI2, EPDR1, FRMPD1, MACROD2, C1QL2, ADAR, ARHGAP28, GJB3, MRC2, RCAN2, SYCE2, FAM186B, SLA, CIROZ, TCEAL1, TSC22D3, SPARCL1, KLHL13, ADCY10, SPATA16, NOX4, CCK, NDST3, SLA2, DET1, CACNA2D1, PON1, TEX36, TMEM108, GABRA1, TMEM45B, PSMB8, TMEM140, OC90, MPP4, IGFBP2, SLC4A10, NDUFAF3, SERPINI2, RTL1, GRIA1, PAQR5, TCEA2, CASQ2, ASIC2, TOMM22, ELSPBP1, FMOD, PHKA1, IQGAP3, MYH3, MYH7, KRTAP13-1, OR10W1, BAGE, AVPR1B, LGI3, PLCE1, INSIG1, ADH7, TTI2, ZNF576, RGL4, BRS3, TJP1, BPIFB2, PFN4, DDX25, IFI6, NOS3, BEGAIN, CDCA5, ATF4, MMP24, TMEM176B, CCDC50, LURAP1L, TMEM196, PRG2, HOOK2, GRHL1, ANKDD1B, TUBB2A, GRHL2, PCDH15, SCG3, SLC1A6, MASP1, LRRC71, UNC45B, ACTA2, ZMYND10, CYP4X1, RAB40A, BPIFA2, ALPL, GABRA3, TEX14, USP26, ADHFE1, PRSS58, SCRT2, EDC3, PGBD5, MRPL55, SLC5A1, DEUP1, TRIM63, LPA, WDR49, CER1, FAM185A, MEPE, TYRP1, PRG4, OR5K4, CCR5, GCSAML, SDS, CIDEA, OR6C75, DOCK2, GTSE1, STARD13, CNTNAP5, CDC20, AUNIP, SMIM3, SLC4A8, LAYN, PPP1R14A, CXCL2, SLITRK6, WSCD2, ZG16, KERA, C1orf94, SLC25A48, LRTM3, ADAMDEC1, KLK6, RNF213, ZIC1, FBXO27, NME6, BDNF, TRDN, POU2AF2, OR10T2, SPAG17, F9, RAD54L, ZIM3, ZCCHC12, STEAP2, BTNL3, HOXC9, ZNF771, FAT2, LRRC4C, FN1, CECR2, LRRC8B, CYP2F1, PPM1J, ACOX2, GJB2, MBD3L1, SLC22A24, ACTG1, ATP7B, TMEM151B, TULP1, TAS2R40, CLGN, DDX23, ANKRD9, STARD6, KLC4, CHST4, CYP4F12, TSPAN16, ZFP42, MAP7D2, RBPMS, ZNF804B, OR51S1, ZSCAN20, C19orf18, SERPINB3, PPP1R3A, C6orf118, USP10, CLCA2, ANKRD13A, CH25H, SLC25A18, ZMYND12, DCN, OR51B5, C16orf78, FA2H, ANKRD30BL, PCDH12, C10orf71, SULT1B1, RETNLB, LRRC18, RGS22, OR4N4, KRTAP19-6, TBX4, CEMIP, GABBR2, LRRC46, FER1L6, AFAP1L1, FERMT2, PRSS16, NOL4, ELMOD1, WDR83, MPC1L, TMEM120B, KLHL1, MC2R, CSF2, SIGLEC1, PROM1, LIMCH1, RIMS2, BPIFA3, CYP2B6, ANKRD62, TMEM176A, RNF208, ZNF280A, TBX5, GPR87, HDC, WDR93, ODAM, PTPN3, OSBPL6, TNFRSF11A, AMTN, SOX14, TPTE, NOP16, ALDH1L2, ANKRD35, HTR4, PRR16, OSCP1, ASIC4, ENPEP, MYBPC2, PTGER3, SMOX, CCDC60, GUCY2C, TCP10L, DCD, CXCL10, DUSP4, SGPP1, SIGLECL1, DEFB119, TYRO3, ZNF425, SPAG5, ATP1B1, SNRNP40, HOXB7, RIMS1, SH3GL3, MYH11, ACTN2, RBP3, GALNT14, JAZF1, ZSCAN5B, TERB2, IFNA6, LYPD1, CXCL1, ROR1, B4GALNT2, OR13D1, FOXN3, MROH2A, RERGL, CHIT1, MOGAT3, ZNRF3, ABCC5, RALBP1, TRPM4, SPANXB1, UHRF1, ADGRV1, DNALI1, CACNA1E, EPHA3, BCL2L10, RGSL1, PCDH20, DCDC2, LMOD3, CFAP57, NMBR, SPMAP2L, MROH8, DALRD3, KCNN3, CYP26A1, UBE2C, TMCO2, DKK4, BTNL2, OR10AD1, ARL2BP, OR6S1, EPHA6, RGS9BP, PINLYP, IFT43, DPPA4, NSG1, KRT28, STRADB, ALDH1B1, METTL1, OR2B2, CAPN13, MYL2, PBOV1, SOX15, FTMT, GSTO2, ESX1, GRWD1, ZNF219, TRPM6, TEAD1, G6PC2, CIMIP5, STRA8, CYP27C1, CYP26B1, CPA6, TEX15, SPACA9, CPN1, AMOTL1, MGAT4D, CST1, ETV1, GYPA, WDR87, CACUL1, OPALIN, CES3, VSTM1, GULP1, C6orf52, HOXD12, DNAH17, TGM3, KIAA2012, CFHR4, DNAH7, EBI3, GPR78, PDZD11, DHH, FAP, OR2F2, ALX1, IGFL2, PNPLA4

Column: Table_6.XLSX-magenta-module-gene-genes
Caption: correlation coefficient were merged to obtain 10 modules finally (Figure 3B). As shown in **Supplementary Table 6**  Click here for additional data file
Genes (40): PFKFB3, HBEGF, KLF4, BTG2, NLRP3, OTUD1, EREG, PLK3, ID1, IER2, SOCS3, PPP1R15A, FRAT1, TKTL2, TRIB1, AKIRIN2, FFAR2, RGS2, LRG1, DUSP1, EGR1, SGK1, TREM1, RRP12, MCL1, GADD45B, KLF6, EAF1, TUBA1A, SLC2A3, EGR2, JMJD6, IL1B, TP53INP2, IER3, CSRNP1, NAMPT, NFKBIZ, FOS, RAB11FIP1

Column: Table_6.XLSX-pink-module-gene-genes
Caption: correlation coefficient were merged to obtain 10 modules finally (Figure 3B). As shown in **Supplementary Table 6**  Click here for additional data file
Genes (81): RUNX3, FTO, DBP, MED14, RBM33, MBD5, TNRC6C, PCSK7, CNNM2, KMT2A, CCND2, SPOCK2, RPRD2, ADAMTS10, DCP1A, IKZF1, SEMA4C, OGT, RFX7, NAA40, NOL4L, ZNF800, KIF22, WHAMM, ZNF276, C2CD3, PRKAB2, ZNF831, LSS, CNOT4, ZBTB20, PPP1R16B, USP42, SCML4, RNF38, SLC6A16, SCAF8, MAGEE1, CARD11, DDX17, DNHD1, SLC41A1, ESYT1, KDM8, ZNF398, CELF2, MSI2, GRAP2, PRRC2C, SLC2A1, ZNF251, AP2B1, PITPNC1, DCAF5, ZBTB2, NLRC3, RASA3, CYFIP2, S1PR1, MAPRE2, GON4L, ELK4, CCDC92, TNRC6B, CPSF6, ST6GAL1, KLF3, ANKH, PPP1R13B, POLA2, SNRNP200, KCTD7, ZAP70, TULP3, NDE1, STIM2, AAK1, SF1, ZBTB40, HMBOX1, ZXDB

Column: Table_6.XLSX-red-module-gene-genes
Caption: correlation coefficient were merged to obtain 10 modules finally (Figure 3B). As shown in **Supplementary Table 6**  Click here for additional data file
Genes (197): ASNSD1, NUDT9, ATP13A3, GNPAT, USP9X, MON2, DDX50, RPL37A, CYP51A1, SLTM, KDM5A, HNRNPA2B1, TRIP12, B3GNT2, IPO8, DENR, RSBN1L, PCF11, TAPT1, PAXBP1, DNTTIP2, TMEM87A, REV1, DKC1, SEC62, PNISR, HNRNPH1, APPL1, EIF2B5, HMGN3, BKGD, RPS3A, SLC20A1, SUMO1, ZNF706, RPS27A, PEBP1, FYTTD1, USP47, PHF20, UPF2, SRSF3, CLK4, KCTD18, ARGLU1, SHOC2, AGPAT5, TNKS2, SSB, SERBP1, PSMA5, G3BP1, ZNF451, HNRNPR, TAF15, RPLP2, DHX9, MRPS10, PLCG2, PNN, OPA1, ZC3H15, PRPF38B, RCN2, RPL31, ZFR, EIF4A2, SYF2, ZBTB1, UNC50, USP48, TMEM167B, EID1, POLR2B, DDX46, NUFIP2, RSL24D1, TAF7, YTHDC1, AP3B1, ZNF224, USP1, PTCD3, PIGX, XPO1, TOPORS, SKIC3, TMF1, BUB3, SUPT16H, SKIC8, NIN, UBR5, SENP5, PHIP, RPL5, GLOD4, KANSL2, KLHL24, RLIM, RB1CC1, IRAK4, CDC27, YME1L1, GGNBP2, SREK1, SRSF2, IPO5, IVNS1ABP, RBM3, SRSF5, LSM14A, TSR1, DHX15, ZC3H11A, NUDT21, SRSF10, BIRC2, RAB3GAP2, HNRNPH3, TIAL1, LUC7L3, HECTD1, PCNX4, DDX5, TMEM168, RPL24, DEK, MAGT1, HNRNPDL, IREB2, TOPBP1, CBFB, SUGT1, TM2D1, ZC3H7A, GNL3, HNRNPU, RBM6, RPS7, SF3B1, ATP2C1, HNRNPA1, SNRPD1, SLK, HECTD4, RBM25, ZNF770, TBC1D15, VPS36, PPP4R3A, WAPL, CUL3, C6orf62, ATP2B1, FBXO11, KBTBD2, HIBADH, NAP1L1, R3HCC1L, RSRC2, MRPS30, NUCLEOLIN, PAIP1, LONP2, RBM39, XPOT, SARNP, INTS2, NAE1, CRLF3, CYCS, LRPPRC, FBXL3, PPM1B, PAFAH1B1, MIGA1, BTAF1, SERINC1, RNF139, NUP107, NDUFA1, SIRT1, SFPQ, SBNO1, MSH6, TMEM126B, FXR1, RPL27A, GTPBP4, HAUS2, KIAA1143, PSPH, EIF3E, GAPVD1, KDM1A, DPY19L4
